Gene lists read by software from the paper's tables and supplementary files (Rummagene). Names were converted to human gene symbols, whatever the organism studied; row order is not kept.

Genes (51): AKT1, ALK, APC, ARID1B, ATM, BCL2L11, BRAF, CDKN2A, CHEK2, CTNNB1, DDR2, EGFR, EPHA3, EPHA5, ERBB2, ERBB4, FBXW7, FGFR1, FGFR2, FGFR3, FGFR4, HRAS, IGF1R, KDR, KEAP1, KIT, KRAS, MAP2K1, MAPK1, MET, MLH1, MST1R, NF1, NFE2L2, NOTCH1, NRAS, NTRK1, NTRK3, PDGFRA, PIK3CA, PTEN, PTPRD, RB1, RET, ROS1, SMAD4, STK11, TOP1, TP53, U2AF1, VEGFA
Column: Supplementary_Data.xlsx-Sheet1-Unnamed_1

Paper: PMC12690633
